Paper: PMC7939570
Gene lists read by software from the paper's tables and supplementary files (Rummagene). Names were converted to human gene symbols, whatever the organism studied; row order is not kept.

Column: IENZ_36_1892089.nxml--Cell_line
Caption: selectivity of representative compound Fb-4 was tested against HDAC1, 2, 3, 6 and 8 (**Table 3**)  HDAC isoform selectivity of Fb-4 compared with SAHA (IC50, nMa)HDAC1HDAC2HDAC3HDAC6HDAC8
Genes (5): HDAC1, HDAC2, HDAC3, HDAC6, HDAC8
